Paper: PMC8724546
Source: Rummagene, which extracts columns of genes from supplementary tables. Genes are given as human symbols even where the study used another organism, and not in the table's order.

Column: Table2.XLSX-Genes_for_GO_and_KEGG_analysis-Gene_list_for_GO_and_KEGG_analysis
Caption: Click here for additional data file
Genes (165): FBN2, POU2AF3, ITGAV, IGFBP7, VPS13C, TMEM45A, FAM228B, GPNMB, PNPLA4, TTLL6, ARRDC4, MSMP, MAP2, LRRK2, BAAT, FGD4, SLC27A2, ANKRD1, ANKRA2, TRAM1, CFAP126, ATL1, HORMAD1, RHOD, PAPPA, PALLD, P4HA3, VIL1, MOB3B, PDE3A, TGFB2, UGT1A6, VGLL3, ABCB1, LACTB2, SYTL2, TCIM, ZNF189, ADD3, SKIL, NTS, ATP5MF-PTCD1, HGD, EPS8, PCDHAC1, CUX2, RASSF6, USP2, IP6K3, ZNF420, PLSCR4, ANKRD30A, PCDHA12, CFHR1, COL4A4, DNAJB4, COL4A5, DNAI3, TM4SF20, NCOA2, CCT6B, BMPR2, GPRIN3, SNORC, TNS1, CDH17, POLK, C4BPB, ACKR3, ATOSA, SPARC, ZC2HC1A, INPP5D, RNF19A, KRT19, RBMS3, SLC23A1, GFRA1, MAP7, KRCC1, LBH, RGL1, ITGA11, VPS13A, HES4, NDRG2, UGT1A9, CFB, FN1, GLS, CDKL5, NBEAL1, C5, MIA2, FGG, ZBTB26, SLCO1B1, KRT83, PIEZO2, ITGA1, AGMO, USH1C, PSG5, RARB, SCNN1B, TP53INP1, FBN1, EPS8L3, VXN, SPATA18, CES1, DLC1, FGA, F8, HDIP1, DAPK2, TVP23C-CDRT4, TEAD1, TGFBR1, IFIH1, FGB, PSG4, CRIP1, TTLL11, ENTPD2, RND1, ANXA9, NAP1L2, COL4A6, RPL17-C18orf32, TRIM73, HIF1A, SGTB, NPY4R, LUC7L2, HENMT1, COL5A2, EXOC6B, CYP24A1, SLC3A1, ARHGAP44, ADGRG6, DCDC1, KRT222, PALMD, PGM2L1, PRICKLE2, DEPDC7, GADD45A, SCG2, NICOL1, RGS11, PLAC8, SLC7A7, RRM2B, NRCAM, COL4A3, MAOA, FLRT3, TXNIP, PTPRN2, COMMD3-BMI1, ABI3BP, SLC40A1, ABCA12

Column: Table1.XLSX-Up-regulated_gene_list-Up-regulated_gene_list
Caption: Click here for additional data file
Genes (509): NHERF2, NGEF, MCM3, NF2, RPL36, MAP2K3, KPTN, FXYD2, NOSIP, PADI3, ECSIT, RECQL4, RFC2, MIS18A, FDX2, STC2, MEGF6, TRMT1, RPS28, SGO1, UQCRC1, IL6R, MAD1L1, FAM193B, KCTD17, PNKP, CHAF1A, TBC1D22A, TBCD, SLC1A5, EIF3G, LGALS1, GFOD1, TAF15, EEF1D, TUBA1C, ROBO3, INHBA, PSRC1, CCNF, UBE2C, TK1, IER3, CD44, FAM174C, TGFB1, CBS, MRPS2, SFN, SMOC1, RPSA, MRPL27, CENPB, DTYMK, TOR4A, ACSS1, AARSD1, RUNX3, TOP1MT, GSDMD, CHCHD10, GAMT, PEMT, BRD9, DHRS4L2, C1orf159, WDR62, NHP2, MFSD12, CDC34, BLOC1S1, CDK5RAP3, PSMD4, FHOD1, SH3BGRL3, DGCR6L, ATAD3A, PRMT1, RUVBL2, MVD, LMF2, SAC3D1, LIG1, STK32B, RPS5, E2F1, VPS51, HSPBP1, HPCAL1, MCM2, MYBL2, PRADC1, TECR, HIP1R, NDUFB7, ADORA2B, RMI2, WDR46, GPAA1, NR2F6, SH2B1, PRKCSH, HINT2, PYCR1, TFAP4, SMARCB1, PPP1R14B, TRMT61A, COLGALT1, RASSF7, SNAPC2, MCM7, MT1X, CHTF18, C11orf98, POLR2L, BCL7C, NCAPH2, STK32C, TEAD4, MRPL38, IER2, LMAN2, NPIPB11, UBXN1, ANK1, DISC1, ACOT7, MARVELD1, COX8A, NDUFB2, ANKRD39, NOP16, ASPHD1, RPS14, SMOX, ITGB4, NDUFS8, ZNF341, UHRF1, TSPO, NARF, ZNRD2, METTL1, HRAS, CDK10, TRAP1, CXCL5, CCNQ, DPP9, GADD45GIP1, PLK1, RBMX2, C19orf33, FEN1, TPRA1, FAM110A, ZNF335, INAFM1, TMSB10, B3GAT3, FAHD1, PNPLA6, TUBA1B, PLIN3, SAMD5, FSTL3, PFDN6, NUDC, RILP, CCDC88B, CNPY3, OSGIN1, MRPL23, BIRC5, COA3, ARHGDIA, PHGDH, APOC1, CDC42EP1, BBLN, TSSC4, BRMS1, CAMKK1, GATD1, HSP90AA1, TIMM10, ATP6V0B, UBE2S, IGFBP6, SAPCD2, RRP12, HAUS7, TSPAN14, GPATCH4, UNC13D, CDCP1, RTF1, NUDT1, MRM1, MROH6, APOL6, MOB2, MTFP1, EHMT2, GUCA1B, CDC20, MBD3, RPL27, NDUFB10, NT5DC2, CLN6, S100A16, XYLT2, S100A6, CCDC167, TUBA1A, STX10, RRP1, PSMC3, GPS1, CSNK1E, BSG, XAB2, STMN1, ERI3, PAXX, TAPBP, PHB1, GAPDH, LMNA, SUV39H1, WDR13, ORAI2, BRD2, NDUFV1, EFHD2, PTTG1, GIGYF1, MCAT, CBX6, CHLSN, RPS9, POC1A, ZNF593, AP2S1, PXDN, EIF3K, FST, RPS2, HES1, KXD1, KIF22, SLX9, MPDU1, DUS3L, CXCL1, CLSPN, TBC1D10B, SDF2L1, SNF8, NCLN, TRIM11, IFI35, NMT1, GSTO1, MCM5, STXBP2, PMF1, ST3GAL1, ARMC6, PSMB6, AURKB, MICOS13, H2AZ1, IFT27, RPS19BP1, DDX41, PRPF31, ISG15, PTGES, NOC2L, SNRNP25, SRM, POLR1H, GFPT2, FPGS, CCDC9, PUS1, RAC3, SELENOO, MRPL11, GSTP1, DGCR6, BOP1, TMEM132A, S100A4, RHOT2, TEDC1, KCNF1, EHBP1L1, TIPE1, COMMD4, TRIM28, SOX4, TAB1, SCAMP4, MT2A, HSPA1A, DRAP1, COX4I1, TCOF1, SIGIRR, FBXW9, FA2H, MRPL28, LGALS3BP, FOSL1, MPST, CD81, MRPL12, EXOSC4, CD320, WDR74, ADGRE5, CWF19L2, FARSA, BAIAP2L2, SRRT, SLC25A1, CNN2, AUP1, LAMTOR4, TEX264, TACC3, GOLGA7B, WNT7B, DNMT1, KCNN4, NDUFS5, AURKAIP1, IKZF1, TLE5, E2F2, DLGAP4, FBLN1, POLD1, ZNF692, PFDN5, P3H3, QTRT1, SMTN, HCFC1, CCNB1, H2AX, SPAG5, PIF1, KLHDC4, GINS2, TMED1, PSMG3, USP5, YJU2, TIMELESS, PELP1, CFL1, PPM1F, INTS1, EBNA1BP2, BIN1, TONSL, SF3B5, RPL18A, ATP5F1D, RPLP2, TUBB4B, NTHL1, HMGA1, WDR45, KIFC1, PPP1CA, CTSD, CD68, PSMB3, CENPM, APRT, ENKD1, PAFAH1B3, EWSR1, CACNG8, MCRIP2, GRWD1, EMP3, CDC42EP2, CDCA5, RPL29, PRR11, CCL5, SOCS3, CLMB, CCDC124, KIF18B, TRIM56, CDT1, COPS9, TIMM44, DCTN3, MUC5AC, SART1, BLVRB, SMARCA4, TMEM158, PSMD13, RPLP1, RANGAP1, DDX11, CPNE7, FBL, CEP131, LYAR, SPAG7, TUBB, MGMT, RNPEPL1, IGFBP1, ELOF1, RRM2, CRELD2, KRTCAP2, MAPK11, TRAPPC2L, POLRMT, NOP53, BCAT2, NDUFA13, FAM241B, BAIAP2, CAPG, RHOG, RAVER1, ITPA, SPG7, OPHN1, RPL23, ADISSP, MAP2K7, PCLAF, RIN1, ATOX1, DPP7, EBP, RRP7A, GPT2, CCDC86, CEP250, MLKL, MCRIP1, RPS15, COPE, RAB11B, ATP13A1, ANGPTL4, TUBB3, RBM10, SHISA9, PDXP, TOMM22, KIAA0930, ORAI1, ESRRG, EIF4EBP1, CLIC1, NOVA1, ETFB, YIF1A, GAS2L1, BRCA1, CWC25, CCHCR1, CDC37, EIF6, TBL3, DOHH, PTDSS2, NCOR1, PRDX5, ISOC2, FXYD5, METTL26, ETV4, ABCC9, MKI67, TPI1, JRK, FCHO1, PPP4C, NASP, ALDOA, HDHD5, CST3, CDPF1, DDX39A, THOC3, C11orf68, SH3GL1, TIMP1, CHID1, PES1, MYADM

Column: Table1.XLSX-Down-regulated_gene_list-Down-regulated_gene_list
Caption: Click here for additional data file
Genes (1085): ACBD3, WDR44, TMEM38B, YTHDC1, ZDHHC6, TRIP11, ZNF25, STAT1, SKIC3, STK38L, BNIP2, PROS1, FNDC3A, IL1R1, HECTD1, TDRP, PRPF40A, TBX18, PIK3CB, ZNF484, USP15, WDR26, SELENOI, KDM5B, SMCHD1, GPRIN3, EPB41L4B, ATAD2B, BAG5, ZZZ3, PLPBP, RALGAPB, GPD1L, EEA1, WNK1, TRMT13, ARL6IP5, FLRT3, PALLD, STXBP3, BBS5, STX7, SMIM15, RB1, CSNK1G1, ATF1, TMF1, TERF1, PRDM1, ZNF510, VPS26A, ANKIB1, ADPRM, MIER3, ACTR6, COPS2, MARCKS, NPR3, NEDD9, SLC30A1, WAPL, RAB10, PPM1B, TANC2, FIP1L1, CHD9, FPGT, ACBD5, DHX15, AFAP1L2, GALC, IGF2R, DZIP3, EIF2AK2, UBE2W, RC3H2, REST, NAMPT, CYB5B, SVEP1, SAT1, ZNF451, PDCD6IP, SRPK2, CEP170, REEP3, UBE2B, TMEM131, OSBPL10, PEX1, ICE1, ATF2, CDK17, GOPC, SLC25A36, SESTD1, TRPM7, SOS2, UBA3, PTAR1, ZNF134, CHUK, PPP2CB, DLC1, ROCK1, RASA1, SEC23A, A1CF, TSPAN13, CREBZF, ANO6, AP1AR, DHX36, GJA1, NUFIP2, RABGAP1, FKBP5, TMEM47, FBN2, HLTF, DNAAF9, ETNK1, CDC73, EDEM3, ZDBF2, LRRC1, PTPN13, IFRD1, FHIP2A, C1S, APC, OTULINL, BMPER, NDRG2, UQCRB, RBM12B, CWC22, LGR4, SLC41A2, RASA2, MBNL2, RABL3, SEMA3C, LYPLAL1, RAB2A, ZC3H6, HGD, CLIC4, TP53INP1, SCARB2, ARHGAP29, MBTPS2, ATG2B, SF3B1, ATM, FGD6, RND3, COPB1, CPEB2, CEP57, COL5A1, RAB30, PRRC1, UBQLN1, STOM, KDM6A, YTHDC2, STK32A, GALNT7, MON2, ZZEF1, AHR, AP3B1, TRAPPC11, NCK1, FXR1, SHTN1, EPS8, POF1B, SERINC1, TSPAN6, RHOBTB3, MITF, FGB, ANXA4, NBN, C12orf75, UHMK1, IVNS1ABP, ZBTB11, COG3, IPMK, MATN3, NEBL, CNST, HINT3, GGPS1, SP3, RPS6KA6, ZFAND1, SULF2, MAN1A2, RNF11, ZNF605, SRFBP1, CAPN7, SCN9A, PAPOLG, ABHD4, KLHDC10, S1PR3, DIP2B, COL4A5, VPS13A, CCDC80, ELOVL7, SPARC, WRN, DRAM1, TNFAIP8, HSD17B12, VGLL3, FBXO22, GLS, PTPN12, ZBTB21, IFNGR1, BLOC1S2, ZNF518B, CBR4, PLEKHH2, NRG1, INTS8, ZNF181, PPM1A, PPP2R2A, SIX4, CACNA1H, TMED2, CYP24A1, SACS, MFAP1, NMD3, LARP4, NDUFA5, FBXW8, PRKDC, RIPK2, MAP4K3, CCDC186, ITCH, UGGT2, MPDZ, YPEL5, SPIN1, CALD1, GCC2, UBE2H, TM2D2, RAB11FIP1, SMAD5, HSPA4L, RIC1, PTPRG, DENND4A, TCF12, LRRC8D, PNPLA4, HOXC13, EGFR, MAP7, PLK2, RANBP2, BTAF1, DDHD2, PRP4K, ZNF567, DNAJB4, TIA1, SELENOT, AHCYL2, STRN, PCMTD1, RP2, TUT4, PAQR3, ANTXR1, CEP290, SERPINE1, OSBPL3, ARHGAP35, POLR2K, NABP1, ARFGEF2, NRIP1, DAB2, SMARCA5, ARL5B, ATP6V1G1, TBCEL, ATP6V1C1, CCN2, RNF111, CYB5R4, CFH, LIMS1, TMEM263, SCAF11, VPS13B, TPM4, IPO7, MYPN, CILK1, OSGIN2, UBN2, GOSR1, ASAH1, ATOSA, CLK1, CDKN1A, GOLGA7, CPD, CLDN1, ARHGEF12, TMEM167B, VPS37A, BDNF, ABCG2, TOGARAM1, CCDC91, ITSN2, ATXN7, GOLGA4, BIRC2, RASAL2, GPC6, CADM1, WDFY3, TCIM, KCTD3, FOXN2, TRIAP1, CPLANE1, FAT1, IMPA1, CAND1, ANO5, SMNDC1, ZNF507, RICTOR, SKIL, OCRL, TMED5, CBLB, ZMYM4, ASH1L, CYBRD1, NEO1, NUP160, PRKACB, SMARCA1, AFF4, IMPACT, VPS54, ASCC3, MORC4, FGA, SEC31A, MDM2, TRNT1, SPTLC2, RNF14, WDR17, LRP1, ROCK2, FZD5, CD46, TBK1, PEX13, TMTC3, EFEMP1, FERMT2, ACSL4, ZNF770, HCFC2, NEK9, ITPR2, LAMP2, PDE10A, RPE, PTCD2, AOX1, ZNF780A, MYBL1, BCLAF1, HORMAD1, NF1, SCYL2, KPNA1, RAPH1, ARID4B, NR1D2, ACTR2, EPB41L5, SHROOM3, CACNA2D1, PRKAR1A, PCF11, MATN2, CCNT1, SERP1, EML4, ERBIN, ANKRD26, BLTP1, PCNX1, CBL, IL13RA1, FBXO28, NPEPPS, ZNF12, C1orf116, HIVEP1, GABARAPL1, LRP6, CDK13, STK38, SPRYD7, LRRK2, DSTN, DTX3L, AZI2, UBE2Q2, TRPC1, MYNN, THUMPD3, GSDME, FBXW11, RPS6KA3, GNA13, TGFBR2, ARIH1, YES1, SERPINB1, CPEB4, ROBO1, USP45, IGF1R, RAB21, ARF6, NAV2, SAV1, ATG4A, SGCB, KLF10, SLC25A46, TNKS2, RAB11A, NR4A3, ACAP2, ZDHHC17, COL5A2, TLN2, KITLG, FRS2, TCP11L1, LRPPRC, SLC7A7, PER2, TWSG1, BTBD1, CLPX, SESN1, IARS1, CDH1, TNPO1, ACSL3, WDR11, EXOC5, ZNF148, MIPOL1, STEAP2, ANKRD50, LSM8, KRAS, BMAL1, ZFYVE16, NUAK1, TAF2, MTM1, MYO1E, SCD, ARRDC4, FAM133A, KIF13B, ALDH1A1, C5, PDE4D, ZNF609, RAB8B, ARHGAP5, WDR36, ZBTB41, IRS1, GALNT1, FAM204A, PGAP1, ABCD3, ZFAND5, SH3GLB1, ELF1, RAPGEF2, SLC27A2, TMEM135, COL4A4, SHOC2, FCHO2, UBR2, NUP153, KIAA1958, MAP4K5, COPB2, MYO1B, DUSP16, VTN, SCAF8, GPCPD1, HELZ, DYNLT3, HPS5, STXBP6, ATP8B1, SPATA18, NDFIP1, DYRK2, CRIM1, RPF2, KSR2, HPGD, GAN, GOLGA5, MED13L, MYOF, GTF2A1, DPH3, GRSF1, PRKCI, MFSD6, ORC2, VPS13C, RRM2B, AZIN1, KLF12, NCOA7, RBMS3, TMEM168, CLIP4, MEF2A, PCNP, MED13, BRMS1L, GFRA1, VEZT, ELK4, SEC24A, COL12A1, KRCC1, ARFGEF1, CYP4V2, RIF1, TRIM4, ZDHHC21, C5orf22, ARHGAP42, NDFIP2, LMBR1, NBR1, TMCC1, LTBP1, SNX13, CYP26B1, ITGAV, CUL3, FAM135A, LRRK1, HS2ST1, SYNJ1, TGFB2, RFK, AGGF1, GBE1, ELL2, LIG4, UGP2, PAPSS2, HSPH1, PRICKLE2, RAB1A, ATP2A2, CLGN, ZNF800, TM7SF3, LMCD1, DLD, STAT4, ZYG11B, PLCB4, TNS1, PLOD2, KPNA4, RYBP, BBS7, TJP1, EIF4G3, NCR3LG1, TIGAR, ARL1, WDR3, SCOC, EAF1, ANKRD30A, SECISBP2L, PPP6C, SENP7, SOCS5, PRKAB2, RPAP3, RAD50, KLF3, TP53INP2, RECK, EIF2AK3, BIRC6, RNF6, N4BP2, SERPINE2, CLASP1, PATJ, EGLN1, SPAST, MCCC2, ITM2B, NUFIP1, ZMYM6, ABITRAM, SIRT1, PARP14, COQ10B, ASXL2, CD2AP, CFAP97, TRUB1, DNAJC13, SERINC3, PPIL4, GABRB3, CCDC6, RAB5A, AOPEP, PLSCR4, RIOK2, KCTD18, TRAPPC8, ZNF845, FAM120A, MRTFB, MIER1, XRN1, EML1, CREBL2, PGM2L1, OSBP, CDK6, RASSF6, PDE3A, HDIP1, ZFP90, EIF4E, CHD1, DKK1, HSD17B4, SNX4, TMOD3, NCOA2, IDH1, CHAMP1, UFL1, SLK, ATAD1, VCPIP1, USP14, ZBTB6, CLINT1, ADCY7, RIOK3, PAFAH1B1, TPD52, ADAM10, SETX, RAP1A, IGF2BP3, SMAD2, RBBP9, DEPDC7, ATL2, FAM199X, EPB41L2, HIGD1A, JMY, MOB1A, RPS27L, NBEAL1, DHX40, BBS12, MBTD1, MAP2, PHC3, PGAP4, RCHY1, PYGO1, LANCL1, FGF2, RAB3GAP1, SLC25A24, STAM2, USP9X, COBLL1, CCDC90B, KLHL9, SCRN1, CAMK2N1, RAB14, VPS50, LTBP2, SPAG1, ARHGAP12, MYSM1, TUFT1, SP4, C5orf24, ANKRA2, MAP3K2, MAP9, KCNH1, RCAN1, SEPSECS, PSMD5, ZC2HC1A, RSRC2, TNKS, PJA2, QSER1, TGFBR1, TMEM64, ZNF189, GULP1, AP4E1, HECTD4, H3-3B, BTG2, PIK3CA, MTPN, SLC35F5, PLCL2, EMB, IKZF5, ZBTB33, TANC1, FZD6, UACA, TBC1D23, FAM169A, SMIM13, RFX7, TASOR2, ZNF217, AGL, AKAP11, AGTPBP1, EFR3A, CAPZA2, SYT1, CLASP2, CLCN3, KMT2C, RAB18, UBR3, BTG1, PTP4A1, TOP2B, YTHDF3, TRAM2, SLFN5, BDH2, VIRMA, UBLCP1, DCPH1, PHLDB2, FLRT2, NEDD1, CCSER2, ELOC, LATS2, PLCB1, MKKS, PUS7L, ZDHHC20, ANKRD1, HEATR5A, BRWD3, SOS1, JAG1, OTUD4, CAMSAP2, ADAM9, COL4A1, UBE2G1, TRAM1, CSNK2A1, SYNE1, AKAP9, FNBP1L, MRPL19, IGF2, DNAJB14, JAK1, PAIP1, GIN1, GOLGB1, DCTN4, CYFIP2, ATP6V1A, NRCAM, CDH4, MR1, APPBP2, STX17, ZNF711, IFIT5, RNF19A, KLF9, CLTC, COPS8, ZNF561, CD302, TIGD2, LRCH3, SOCS4, PIKFYVE, ADO, PHF3, GPATCH2L, RLIM, PPTC7, FEM1B, WWP1, ZMYM2, ZNF614, MTMR6, NAA30, PPP4R3B, ECT2, PIK3C2A, ERMP1, NHLRC2, SLC26A2, UBL3, FBXW2, WDFY1, ZFYVE9, ITGA2, UBA6, TTC33, ZNF260, EFCAB14, USP47, MAOA, QKI, PANK2, IREB2, CDC14B, FAR1, TEAD1, FGD4, DDX60L, PLS3, PANK3, USP32, KRT86, HERC1, CCPG1, NOTCH2, PAWR, CTTNBP2NL, JMJD1C, KIF2A, SYTL2, PKN2, TAX1BP1, COL4A6, ERN1, NFAT5, STXBP5, UBR1, JADE3, TRIQK, DYNC2H1, FRAS1, ARID5B, LBH, NIPA1, ZNF518A, LNPEP, WIPF1, PALS1, TFPI, KRABD5, PER1, ABRAXAS2, TWF1, SEC23B, WDR43, WDR7, PPP1CB, LATS1, SEC23IP, PDGFC, ANKRD33B, PLS1, HNRNPLL, MTFR1, UBR5, EHBP1, TCEA1, SETD2, XPC, MOB3B, SEL1L, CYLD, BLTP3B, EDA2R, SPRED1, LYSMD3, DST, CGGBP1, ZNF251, FAM241A, UHRF2, GFPT1, PRKAA1, LACTB2, ZKSCAN8, GADD45A, CPNE3, AJUBA, EIF4A2, ACO1, CHORDC1, NFYB, GORASP2, MEGF9, FAM91A1, TMX3, ST6GAL2, MSANTD4, SLC30A6, CDC50A, CTDSPL2, LRRC40, TMED7, SANBR, HEG1, PCNX4, STXBP4, SPTY2D1, MICU3, DCUN1D4, GNG12, MUC13, AKR1C3, TUT7, ZMYM5, RAB11FIP2, RMP64, MBNL1, GMFB, WASHC4, ARHGAP28, PDZD8, ADGRG6, ALG2, NDUFS1, AGPS, TRIO, TMEM106B, SMG1, WDR72, PREPL, YME1L1, PABPC1, NFE2L2, C2CD3, RAB23, CAMK2D, PARP4, USP53, DZIP1, LMBRD1, PLSCR1, DMXL2, VTA1, PPP4R2, USP37, SYNPO2, USP38, ZSWIM6, PHF6, SOCS6, DOCK5, ACTR3, EXOC6B, ETAA1, ZNF304, ICE2, CSGALNACT1, ARMCX3, FN1, LUZP1, RHOT1, DNAJC6, AQR, MIA2, TLCD4, TAOK1, MSI2, ZNF664, KIDINS220, MAPK6, ARL13B, CCDC50, BMPR2, NEK7, DPY19L4, PLEKHA1, CBX5, SLC16A4, PTPN11, NCKAP1, PPM1D, BDP1, WWC2, FBN1, DUSP11, NACC2, PEAK1, ELMOD2, CRACD, LPCAT2, DENND11, RIMOC1, SCRN3, ZBTB38, LTN1, CHIC1, MIB1, TPP2, MED23, GTF2A2, AGFG1, MRPL42, UTRN, ATE1, DICER1, MOSPD2, KLHL28, BCOR, GLIS3, PLRG1, SPOPL, DOCK4, HPS3, ELP1, SRP54, DMXL1, SAMD8

Column: Table3.XLSX-Genes_for_GO_and_KEGG_analysis-List_of_genes_with_decreased_chromatin_accessibility
Caption: Click here for additional data file
Genes (1142): CCDC70, NUP35, ARSB, WFDC2, SULT1E1, SRSF6, RAF1, GADD45A, TCEA1, SLC6A13, CISD2, ARAP3, PTPRD, MARCKS, GLCE, PTGR1, TCP11, ZMYM1, KCNC1, SMOC2, ATP6V1H, CABP1, KBTBD11, DCUN1D4, OSBPL3, SLC15A1, SSH1, CEBPD, PTAFR, NFE2L2, KCNMA1, LOXHD1, SLC9B1, CLUH, SETMAR, FGG, KCNMB4, PIGR, CAPN13, OSBPL8, NAT2, ERMP1, GATA4, RAPGEF1, KCNJ13, DEFB103A, UBE2L6, ARID4B, TSPAN3, LRRC4, STMND1, FABP7, DLX6, HSP90AA1, LIN9, INPP5D, SH3KBP1, MLXIP, ESRRB, CTDSP1, NABP1, WSCD1, CHAF1B, PTPN3, MED30, MYLIP, C2orf66, INPP1, CA8, ACSL3, HDC, CNGA1, COL8A1, ST3GAL4, SCAMP1, SRSF7, TRMT5, SOD3, RAP2C, ADGRG2, CD82, TPD52, CTTN, PGAM5, CDA, LYL1, CLCA1, KYNU, TANC1, SOCS5, CFAP210, NEMP2, ADAMTS9, MTPN, ECHDC3, TAS2R41, CHRNB3, SLC9A4, UBAP1, PHTF2, RHOV, CDCP2, GTF2I, RAB23, OR10P1, CCND3, MACROH2A1, FAM168B, TEC, TAF1L, PPP2CA, ATP4B, GRB10, OSBPL2, ARL6IP6, SIGLECL1, COMMD1, CABLES1, CHN2, SCEL, DYNC2LI1, YTHDF3, IPMK, CD276, FGF20, MGAT5, PPARG, DSTYK, GADD45G, GTPBP4, APBB2, NR3C1, SNX29, TM2D3, TRPM8, CERCAM, MRPS10, USP7, AKR1C2, OSM, RNF169, MTHFD2L, ETNK1, ZNF462, DMAP1, MTMR9, ANKK1, SLC60A1, ABHD4, MED28, DCLK2, CDC42EP3, BCAT2, HMGCR, SLC9A1, SNN, CROCC2, FAIM, TRAP1, SPON1, MREG, RESP18, PAPSS2, TEKT1, ARID1B, PAEP, CFAP107, MAP3K2, SACK1B, PCDHB6, TRIM2, PTH, MINDY4, SLC4A4, LOC102725191, PTPN4, POMK, TSPAN5, DOLK, LAYN, SLC30A5, ARHGAP15, ETS2, ATP6V0D1, MACROD2, ABR, PIGU, MZB1, AS3MT, BDKRB1, PMS1, RGS20, SOX30, TMEM163, NOX5, CNNM2, GRAMD4, RASSF1, ZBTB38, DCAF5, TM4SF20, PCMTD1, HMX3, ETS1, IDO2, RETREG1, TUBD1, SLC30A7, TPBGL, SLIT3, TEP1, DCST1, SCARA5, GDA, IL1B, RUNX1, FAM156A, SASH1, NDUFAF6, ZNF704, LAPTM4A, HUNK, CTTNBP2, CYP4A11, TTC22, TBATA, PDCD6IP, DRP2, MSANTD1, LIMS1, TUBA3E, SLC2A9, CTAG2, CCR6, LOC112267881, ECSCR, ATOH8, ZMAT3, GMNN, DGKD, SIDT1, ATXN7, LMO2, PHLPP2, ABCA1, TPBG, XPC, DEFB134, ALDH5A1, MRPL32, ZNF219, CD5, NFKB2, UGT2B28, LMO7, SEL1L3, APP, GDAP1, SLC28A3, PCDH17, SLC5A8, CAMK1D, CATSPERB, ELMO1, EIPR1, NMNAT2, DNAH9, DEFB1, DUSP4, FGF14, ACVR1C, CYP27C1, SLC22A23, NPHP4, RNF146, SGCD, FRRS1, MAP1B, AR, LCP2, RASSF8, DSG1, POTEA, ALDH6A1, ZDHHC2, TTC17, DUSP22, SIGLEC8, C3orf38, FNDC3B, RNF41, KY, ATP5PO, CAV2, SEPTIN7, IGF2R, ZCWPW1, SAMD5, FDFT1, PTPRO, CLDN25, FAM107B, TRABD2A, SPIDR, KCNK16, TNFSF8, TBK1, ASRGL1, STAR, SMIM18, UGT1A1, SLC17A4, PPARGC1B, RB1CC1, CACNA2D3, PTPRG, MRPL30, NKX1-2, EFHD1, RERE, NAIF1, RAD23B, ANK3, RXRA, EXOC6B, TMEM233, HJURP, GIPC2, RPTOR, KIR3DL2, MAIP1, GEM, BLOC1S2, FGD4, AJAP1, PRPF40A, WAPL, SORCS2, MFSD2A, NBEAL1, PAF1, SUSD6, FSD1L, PRPH2, CHAC2, XKR8, TAFA1, ASXL2, TFCP2L1, ACOXL, PAX2, CDIN1, IVNS1ABP, AMFR, PLXNA1, PPM1L, EHBP1, INVS, LRIF1, PAK1, GREB1L, AGK, CEP78, UBE2H, ATP6AP2, DRAXIN, C6orf132, CENPVL3, PROS1, ACTN1, CFAP20DC, KIF1A, ITM2B, TDRD3, EGF, MOGAT1, DYSF, UVRAG, CAB39L, UROD, RASL11B, ABCC6, PDE8B, TCOF1, CASP8, SRPK2, FAM3D, MAPKAP1, PDZK1IP1, RAD52, ERC2, PLCL1, SERPINF2, HDGFL1, EPB42, ELP3, LMX1B, NPY4R2, LMO1, C12orf42, GAS1, SACK1D, DISP1, EMSY, DAB2, IGBP1, ALDOB, PER2, PDGFD, RREB1, RBMS1, SCG2, TBXT, CALML5, TMEM17, MRRF, MTUS1, MACIR, KIAA0586, JMY, SLC5A1, KCNA2, TFAP2E, MTERF4, SEZ6L, RGS3, SETD5, PMEPA1, GSX1, INTU, UBASH3B, ARK2C, DHRS12, PGF, ATP12A, SLC2A1, SNAP91, TNFRSF19, EHMT1, LRMDA, SOWAHD, TNRC6B, SCARB1, PRR3, CLK1, GARIN5A, ADAM23, ODF1, IFNGR1, TRIM61, TAFA4, DGKH, HEPHL1, ASPH, PPIF, RAB6D, PGAM4, PABPC3, TSN, GAPVD1, ANXA13, PDGFC, BRINP1, MYEOV, PGCKA1, PRKDC, PREP, ANGPT2, KIAA0232, RND3, SRGN, NANS, LYPD6B, CLXN, MDM2, LPP, RARB, TMEFF1, GNA14, LRP12, METAP1D, SYAP1, LRRC70, GPKOW, SPP2, CDC37L1, IP6K2, TBC1D2, COL4A6, TXNDC8, CYRIA, ATF1, ANKRD46, ENOX1, MACF1, RAET1L, CDK14, NDUFS1, ZNRF2, IL1R1, MRPL19, DAB2IP, DUSP6, QKI, TGIF2, PKD1L1, SLC5A7, ARHGEF16, PNMA2, PSD3, NCOA2, CADPS, BCL6, FAF2, EIF4G3, PIWIL4, ECE1, ABLIM2, CYTH3, NSUN4, IL15RA, TBC1D14, VAV3, OPN4, EED, DPYSL2, ASCC2, PDLIM3, RHEB, FHOD3, DZIP1, FGFR1, STRBP, ATXN1, RBM47, GRHL1, CLDN23, GK3, MEGF9, RABGGTA, SKA1, GCNT4, CDKL4, DIRAS2, SNAI2, OR4E1, ARHGEF37, TNNI3K, SYF2, HNRNPD, UPK2, B3GALT5, FRMD4B, FANK1, GXYLT1, C13orf42, RNASE1, MFHAS1, FBXO34, KIAA1549, DUSP26, LAMC2, TARS1, IPPK, TBC1D8, S1PR3, RNF17, STARD13, SLC29A3, SDC3, YIPF5, GALNT15, VASH2, PLA2G2A, SH3GL2, CRMP1, CDCA7, TMOD1, SRSF5, ETV3L, CSRP3, ANKRD40CL, STOX2, SOWAHB, DCUN1D1, RASGEF1B, DNAJC13, NCF2, GAP43, HTATIP2, C7orf33, ABL1, SLC18A1, STMN2, EFR3B, PRR5L, SHANK2, SPATS2L, SPACA1, VIPR2, SMAD4, TMEM45B, FEM1C, NUP98, STK36, GCC2, PODN, LGALS4, NAA35, SLC38A11, CSTF2T, CBLL2, SUGP2, OTUD3, KLF13, XYLT1, CST7, UBE2V2, BAMBI, JARID2, PAG1, DDX60, PEX26, GAL3ST1, QPRT, CLIP2, DPP4, PLXNA2, PSAP, TMEM229A, TMEM63C, CLNS1A, BLVRA, ITPR2, STRA8, CORO2A, UBA6, HEG1, SOD2, FAT3, DENND1A, CASQ2, CATSPERZ, HECW2, ACTR2, CMPK1, EDAR, SFXN5, STX3, RAB1A, HTR2A, CHD6, TENM1, DCPH1, ZNF536, ADRB3, PLD6, NOM1, DTX1, VASH1, FIGN, OGN, LOXL2, TRPC7, GALNT12, FOXN2, STEAP3, PCDH1, ANO6, SSPN, SPAG16, RGCC, MARCO, SFSWAP, BCL2L11, PLAT, NOS1AP, INPP5A, INPP4A, CD164, NCOR2, GRID1, NTMT1, IL4R, KBTBD8, RHOB, XPNPEP2, FGF12, LHFPL2, SPDEF, PGM3, ACMSD, PCED1B, ACTR3C, GPR62, TSPYL5, PPP1R8, PPP1R15B, HOOK3, PDLIM5, PHF6, WASHC4, RD3, FBXO11, CCR5, F11R, C2CD2, HACD4, PRKCE, GNAI2, COPS8, FAM222A, TMC1, ATP8A2, MSMO1, GHITM, ARPC2, SIK3, FEZF2, ZNF331, RPS6KA5, GUSB, ZSCAN5A, OMP, RFC3, ARHGEF4, CPNE5, HADH, NCAM1, ADGRE1, ZFYVE9, ZNF396, DGKG, PDE4D, ZNF136, MSI1, COLGALT1, GJA5, HLCS, TNFRSF21, LAPTM4B, MGAM2, RRM1, C2, NRG1, LDHAL6A, BCORL1, OPRK1, SYNPR, THADA, GPR35, GBA3, RIN3, CNIH3, CAMK2A, PLGLB2, RXRG, COL25A1, CLDN2, TMEM38B, LTBP1, ASPN, NXNL2, ABCA4, SLC14A2, PLSCR2, TXLNB, LSP1, C10orf71, PDYN, SEC61A1, SMARCD1, NFE2, TNNT2, ASS1, DNAJC15, GSTA3, ZBTB16, NSMF, KDM2B, KLHL42, ECRG4, RAPGEF6, GSDME, FGF9, EDN1, GHSR, DPP6, PRDM4, AQP12B, PDE4B, KCNK13, MAP1LC3B2, OCIAD2, TNIK, KIF13B, RAB7A, NTRK2, HRH2, TSPAN13, CD109, ALX4, TRPM6, MVP, TSKU, DNHD1, NRN1, GLIS3, ARHGEF28, CPLX1, TLR10, GRIA1, SH3PXD2A, MRPL14, NPAS2, KCNS1, NAMPT, TBC1D10A, MAPK4, KIF6, CTBP2, RAB2A, RBM33, TFAP2C, STPG4, FBXW2, NOTCH2NLC, RUMY1, PPFIA2, UXS1, MAP4K4, LIMCH1, MTHFD1L, VWA5B1, TNRC6A, GATAD2B, BMPR1B, AGTR1, HTRA3, SMIM20, ABCB11, SMCO4, CD55, MAPK13, TMEM132B, ACKR3, SLC71A1, EFHC2, AIMP1, CLMP, INSM1, PRPF18, CDH23, HGD, ENPEP, IFNA14, GBX2, SLC34A2, SPRY2, TMCC1, CDH22, SSBP2, SIPA1L1, SMIM31, KCNA10, FER, MYO7A, FARSB, TRAF3IP2, NGEF, MGME1, XRCC5, ZBTB5, SFRP2, DCTN6, TRIM9, MEP1B, ADRA1B, RNF19B, CNMD, TOR2A, L1TD1, NDUFV2, TGFBR1, AADAC, TTLL11, BMAL1, ASAP1, UBXN2B, SLC16A14, MAP10, KCNH7, BPIFB4, OR6J1, NREP, ATE1, ANKRD6, PCOLCE2, NFIL3, ADD1, INPP4B, SCD, FOXJ2, LRATD1, SIK1, RPS9, TJP2, N4BP1, SLC35F3, GPR21, FERMT2, PIP4K2C, AKR1C8, AKAP14, ARL14, SORL1, TRIM43B, C5, FAM120AOS, RABL2A, EXOSC7, FBN2, OSBPL6, CXCL11, NPBWR1, ZBTB43, POGLUT3, POC1A, OLFM1, DOP1B, CRIPTO, ZSWIM2, SLC23A1, LRRC30, DZIP1L, DAPK2, EBF2, PALM2AKAP2, TUSC3, TSLIG3B, AVPR1A, ZNF141, STX8, MSRB2, EDNRA, BMP3, ZSCAN20, LDHAL6B, TBX3, RUFY3, MAST4, CTDSP2, KDM1A, TRAPPC9, LONRF2, GIN1, PPP3R2, KLF5, PMAIP1, WDR75, KDM2A, GORASP2, ST18, POFUT3, MAMDC2, PAPPA, PPP1R3B, PPP2R5E, HSPA12A, LAG3, FAR2, MED4, PLXND1, DBR1, PDLIM1, EDC3, HTR3A, PAPOLG, FGGY, STAP1, API5, KIF5C, TBC1D2B, TCIM, SPATA13, SCARA3, LEPROTL1, IL1RAPL2, MTREX, IGDCC4, SLFNL1, LANCL2, OR9Q1, NR5A2, PCDHGA12, PERP, MTAP, XKR5, CDKAL1, LTA4H, WWP1, IGIP, NTRK3, RNF114, GPR3, CX3CL1, PCBP3, CAST, C16orf82, NOTCH1, DAAM1, VRK2, ETFB, DST, PLPP5, NXPH2, SESTD1, SLC1A7, VPS37C, LRGUK, ANK1, HYCC2, GUCY1A2, AHDC1, ACCSL, GPC1, LSM1, ADRA2B, RNF185, SFR1, MEGF6, SEMA6D, PRRX2, TLR2, ABTB1, SPRED3, CFAP74, ROR2, FGF3, KLHDC7A, GPX2, LHX6, ABTB3, CSRNP3, ARHGAP42, AKR1C3, HNF4G, PDCL3, FABP5, PLEKHM3, FPGS, FAM43B, TLR4, SETD7, FOXK1, NALCN, VIL1, CALM2, FLNB, NFIX, ERH, TTC8, ESYT2, INO80C, KPRP, SULT1C3, DEFB4B, A2ML1, PELI2, KCNK5, RP1L1, FADD, PRRC2B, TRIM31, MTRES1, DSPP, STK26, GPR75-ASB3, ANO10, MGST2, RAMP3, AP4S1, XIAP, SLC12A5, CSF3R, SURF4, AKAP6, CD47, TMEM170B, VDAC1, EYA1, CREB1, ADARB1, PACRG, SESN3, GABRB2, SNAP25, PID1, CRCT1, SLC25A51, SLC5A4, NFKBIA, MTHFD1, PLA2G12B, CLDN17, IQCJ, GGCX, UGT1A5, SLC44A1, ETAA1, NFATC4, PDZD8, YIPF7, ADGRA2, CHST10, ADTRP, SLC2A13, KLF4, EPB41L4B, ALDH1B1, EIF4EBP1, PRMT8, TAMALIN, PDHX, SH3BGRL2, FDX1, GJB5, ASCC1, TYW1B, NID2, ACTR3, PRDM8, BPNT2, NSD2, OGDH, SEC24D, CCSER2, TNFRSF10D, GPR141, KATNIP, RALY, RAPH1
